Paper: PMC11934173 (part 1 of 2)
Source: Rummagene, which extracts columns of genes from supplementary tables. Genes are given as human symbols even where the study used another organism, and not in the table's order.

Column: KRNB_A_2483484_SM7087.xlsx-Hoja1-Gene
Genes (134): FN1, TXNRD2, EIF4G1, RRBP1, RRP12, ERMP1, SLC38A10, SLC19A1, PLEKHJ1, LSM11, UPF1, NBAS, TJP2, RANBP2, PSAP, QSOX2, CDC50A, ASCC3, CKAP4, STRN3, RBM28, BMS1, KPNB1, SIRT7, CASP3, SSC4D, RAB3GAP1, WASHC2A, HEG1, SMC3, CENPF, KANK1, LAMC1, SEL1L, ATP6V1A, NFE2L1, DIAPH1, OGDH, DDX21, CHPF, CLSTN1, EZR, PLEKHB2, QDPR, NUP205, EIF3A, CNNM3, DNMT1, GANAB, DLC1, WAPL, SMC1A, ROCK2, PRRC2C, MCFD2, SFT2D2, MDC1, NCAPD2, MCM2, DCTN1, ATRX, ELF1, ATRN, SUPT6H, CRIM1, DNAJC5, LARP1, ECE1, GLS, HYOU1, DHX9, CERS6, CLTC, HK2, PRPF8, TMEM87A, SWAP70, SLC7A5, NOL6, CKAP5, IGSF8, LAMB2, FANCA, PFAS, PSME4, GNE, OS9, CHD4, GALNT2, GCN1, GEMIN5, ATP2A2, SHOC2, NUP98, CRELD2, LRPPRC, NUP153, LAMB1, LMO7, YLPM1, MSH6, FLNB, RNF20, AIFM2, EDC4, COPB2, EFTUD2, DDB1, PTK7, FBXO31, CORO1C, TMED9, TCOF1, NOMO1, ALG1, SUPT16H, HNRNPU, DSP, ADAM10, MDM2, ESYT1, NUP160, ITGAV, TRIP12, CSNK2A2, RRN3, D2HGDH, LASP1, SNRNP200, TPR, GTF3C1, KTN1, SEMA6B, RCC1L

Column: KRNB_A_2483484_SM7084.xlsx-Hoja1-Gene
Genes (32): MCFD2, DIAPH1, API5, ANP32E, ILF3, CHD1L, RFC1, FEN1, SUPT5H, BID, SLC7A5, CTNND1, MKI67, TOP2A, SAPCD2, RIF1, CDK6, STX16, KTN1, PPP6R3, CENPF, POU2F1, WWTR1, MTF2, CDCA5, MCM2, DHX9, SLC39A14, KIF4A, EIF4G1, BCAT1, FUS

Column: KRNB_A_2483484_SM7083.xlsx-Hoja1-Gene
Genes (110): CRKL, HTT, KIF1C, RBM17, NADK2, RNF40, ASCC3, LRRC45, STC2, APMAP, ANP32E, YTHDF1, SLC38A10, GOLGA4, ARAP1, LARS2, CCDC88A, PIDD1, RAD54L2, CHST3, STAG1, KDM5C, AKAP1, PPP6R3, PTPRF, NUCLEOLIN, ATRX, CNOT1, GPT2, ITGB5, TKFC, HMGXB3, CTTN, PPM1B, CASP3, RNF168, SLAIN2, WAPL, TRIM14, NR2F6, SRF, MAP3K11, PTBP3, MGAT1, STX16, CTNND1, ZDHHC7, DDX23, SSC4D, BCLAF1, KIF21A, PCM1, MYO10, DYRK2, ICE1, KHK, KEAP1, CTPS1, KIF3B, ZFHX3, CNDP2, PPP6R2, PLXNB2, CLDN4, ADAR, LCOR, WDR4, NOL6, CLCN5, PPTC7, MFN2, RNF43, EIF4G1, AJUBA, UBA5, WDR82, SERTAD2, TWNK, PPP1R15A, CRLS1, FTSJ3, STRN3, ATP2A2, ZNF770, FZD5, NRIP1, LIG1, ZNF146, MSL1, DNAJB2, IGSF8, IBTK, CLCN3, JADE1, PUS1, IWS1, THOP1, MLEC, HSPBP1, UBP1, WRNIP1, LPGAT1, ZBTB10, RHOB, UBTF, MDM2, GNE, KRI1, NCAPD2, STARD7

Column: KRNB_A_2483484_SM7082.xlsx-Hoja1-Gene
Genes (531): CFLAR, BBX, HYPK, CTNND1, ZNF410, FBXO9, MRFAP1, NAP1L1, MRPS12, HMGA1, CCND1, HOPX, PML, RFC5, CTSL, PSME3, GTF2H4, ZNF513, IGF1R, CCN1, CRYBG1, MIA2, STK24, CNR1, RPS11, UBE2V2, PARP4, FTH1, ACTG2, GMNN, PGBD4, PCDHGC3, STAMBP, NPAT, IL32, PTBP3, CHCHD7, HACL2, DAP3, SHPRH, ATF2, GPATCH3, S100A13, LEF1, SLC11A2, LRRC7, SLC7A1, MTFR1L, VEGFA, DGKA, RPS14, CRBN, SSBP1, PSMD11, TRAK1, UTRN, ARL13B, INTS13, POC1A, GSTO2, UMPS, PAQR6, MNT, HAX1, MCCC1, RPL21, SRC, NHEJ1, PSMA4, SLC5A11, ALG13, APBB1, ABCG1, ELOVL6, RINL, MYB, G3BP1, CCDC51, PLCB4, EIF4G2, NFAT5, HSPA4L, ZNF707, TRMT1, CEP295NL, DNAH6, IGF2, RPL26L1, MTMR2, NRBF2, PNN, KIZ, GSDMB, SIM1, SLC26A9, ZNF423, LRTOMT, GAS7, CDKN1B, GPAT3, FAM111B, UBE2V1, IGF1, CMSS1, PHLDA2, DLL4, STAU1, PELO, BAZ2A, C12orf43, DMD, TDRD3, CUTA, NHSL3, EIF1AD, LYRM1, LDHA, NDUFA7, PQBP1, ANGPTL4, SAT1, SHC1, TMEM126A, GART, BIRC2, POLD2, XPNPEP3, SREBF1, VDR, INSR, RPL28, APH1A, HK1, IL33R, GHR, APAF1, CDIP1, ALDOA, DUSP19, ACAD10, AP4E1, ODC1, IFT81, CRIPTO, QTGAL, BAG1, S100A4, WDR4, CYP3A5, MYO1A, CD9, UTP14A, HPCAL1, GLI1, PSMD6, TAF1C, AKAP8L, IP6K1, THTPA, RGS19, UBE2L3, PAN2, CSTF3, SOX5, NKRF, SLIRP, SLC16A1, OPTN, VPS29, CPEB1, AMMECR1L, CASP8AP2, EIF4G1, COMMD1, MORF4L2, GABBR1, FOXP1, ASB3, PKD2L1, POU5F1, CACNA1A, PSMA2, NDUFB11, DCAF4, LMO3, IL17RE, TP53, PLEKHB1, DDX19B, KRTCAP2, BTN3A2, BCL2, DMKN, NTRK2, XIAP, ABCF1, MTUS1, EMCN, TMC6, RPL17, PIGC, OR6C75, UBA1, GPRASP1, PLD3, ATF3, ATXN3, HSPA5, EIF2B4, RAB7B, ATG4A, APOBEC3D, ZNF146, OR2M3, MC1R, ZNF609, ALDH3A1, AQP4, MSN, TKFC, ITGA4, SOD1, CTNNA3, HIGD1A, DCTN1, TIAM2, RUNX1, TXNIP, ASAP1, HOXA2, SCHIP1, RUSC1, NDUFS1, SLC12A4, GALC, CHMP2A, CCDC186, LSM5, DHRS4, NCF2, ARMC8, NUDCD1, GPHRA, FUBP1, MYLK, IFFO1, VSIG10L, HMBS, ARMCX6, MSI2, GJB2, PCLAF, BPGM, PRR11, TMEM208, PSMD4, PRPF4, SPARCL1, RMDN2, AKR1A1, PI4KB, ELP5, TTLL11, LYRM2, B4GALT3, SQSTM1, APOM, PEMT, RPL41, SEC14L1, GPR55, KIF2C, MKLN1, BAIAP2, BAAT, EXT1, USP18, CTCFL, SEMA4A, LANCL1, IFT74, LAMB1, MZB1, SYK, RNASE4, MYCL, CBX5, NIT1, NFE2L2, MSLN, SRPK2, SPATA12, IL11, ILF2, STK16, RPA2, ST3GAL6, PHTF1, PFKM, PKM, TMEM67, NDUFC1, TCF4, SLC25A3, NHP2, DCAF7, WDHD1, NBAS, SPOP, DCLRE1A, APP, PRSS8, VIPAS39, ZNF250, BCS1L, CDK1, HSPA1A, C4BPB, U2AF1, LBX2, KRT17, NFIA, KLHL31, CAV1, DHX15, CCNT1, SERPINA1, BSG, ANK3, ZNF43, SLC6A19, TMUB2, MYC, CSNK2A1, RPS13, STAB1, RAB27A, TRPM8, MT2A, PSMG3, PRRT1, QPRT, TP73, RALGDS, TDP2, POC1B, NDRG1, ASMTL, RITA1, DAG1, ENO1, UBE2I, HR, SLFN11, TMEM116, CYP24A1, FGF2, TM9SF2, PTPRD, APC, TANK, HIPK1, PCBP4, FN1, YWHAZ, TBC1D15, GPR137, FBXO25, RGS3, CTNNB1, HOXA3, PLEKHA1, AP4B1, CDK11A, ITGAE, PLS3, MATCAP1, STX7, RPL9, PSMA3, HSP90AB1, AGTR1, ARRDC3, NDST2, BID, DLG1, SNRPB2, TBXAS1, ZNF512, NXT2, ECT2, ADK, PARP9, EZH2, B3GALNT1, LCAT, THAP6, WDR45, TUBB6, DCTN2, C1orf226, CLCN3, ESRRG, COMMD5, RUNX2, PPIG, CNIH1, TSPEAR, CTH, WDR12, EIF4G3, HNRNPC, CCDC120, TAGLN, MAPT, ARPC1A, ACSS3, WRAP53, AOC3, DYNC1I2, NR3C1, DAXX, EPB41, ECI2, SNRNP200, GATA4, SRBD1, TMEM230, DDX46, C2orf15, MYCN, AURKA, SERTAD3, ETFBKMT, DNAL4, ETV4, AHI1, YAP1, TXNL1, ATP6V0A1, UNG, SLC6A12, RABGGTB, AHCYL2, PC, CPS1, CREM, ACOT7, PUS7L, TESK2, NAV1, STMN1, FMR1, SHMT1, CCDC17, BAIAP2L2, CDC7, RRBP1, PEX2, COG4, SULT2B1, POLD4, TNFSF4, BCAR1, CAPN11, MRPL21, YY1AP1, CDC25C, STK38, ARPC2, NRF1, CHIC1, DCP1A, TMT1A, RUNX1T1, SPN, BET1, TXNRD1, SSB, CALCOCO2, SCMH1, ODF2, TRAF1, NEDD4L, ETFB, LAMB3, RSU1, KRR1, PTCH1, C14orf93, DYRK1A, SNX12, CRACR2B, ZNF385A, ZNF580, HCST, RGL4, SH3D19, UBE2D3, CD2BP2, RIPOR2, DGKD, ZNF408, VEPH1, SOX13, NME1-NME2, CYB5R3, PDGFB, CDCA7L, SMAD5, MTRR, CSDE1, GTF2B, LTB4R, GFM2, CDC42, SIRT5, TRMT2B, FBXW7, CNTN5, MITF, TRPM7, RNF4, TMED10, PRAME, ETV1, TTC39B, IL1RN, PTHLH, SMARCAD1, RPL29

Column: KRNB_A_2483484_SM7081.xlsx-Hoja1-Gene
Genes (201): LSM11, SLAIN2, MIEF1, WAPL, NOMO1, TNKS2, BRD1, DDX21, CHST3, BAZ2A, MCM3AP, FZD5, ZFP36L2, RBM28, JADE1, KIF1C, CDK6, KANK1, CHMP7, HNRNPU, SLC7A5, NUP160, TXNRD1, CRIM1, SPAG9, ZDHHC7, GTF3C1, CDC50A, GNE, KLC1, MFHAS1, PPP4R2, RALGAPB, FZD4, CNOT6, APLP2, CEBPB, ZNF770, PAAF1, ROCK2, HS6ST1, FAM168B, HEG1, ERMP1, STX16, MAN1A1, DHX35, PTBP3, SWAP70, GCLC, PET117, ARL5B, COL27A1, PPM1H, ECE1, PCM1, NOM1, CCNT1, LCOR, USP7, EEA1, INPPL1, PI4K2B, CTTN, GTF2A1, GSE1, ZNF24, SMU1, PRKCI, ZBTB10, MYH10, DIAPH1, NFAT5, SMC1A, ELF1, NR3C1, ABLIM1, TPR, DLC1, HSPD1, AVL9, SUDS3, ASCC3, ATP6V1A, RNF43, ATP2A2, IGSF8, LMO7, FAM199X, HIC2, MDM2, STRN3, RANBP2, ARHGAP19, HMGXB3, RAB21, TKFC, TMED8, NOC2L, HTT, FANCA, RAD54L2, PPP6R2, STAG1, DYRK2, CD2AP, OXSR1, MAP1B, PPP6R3, MCM6, BMS1, CCDC51, ABCC1, YTHDF3, ATG13, SPECC1L, AJUBA, SREBF1, PPM1B, ERO1A, KDM2B, NGRN, BCLAF1, SRF, UBXN7, SLK, DHX38, FBXO45, GNL1, LARS2, PDHA1, LMNB2, HMCES, KPNB1, KIF21A, DSP, LPP, PRKAR2A, MIB1, GFM1, BPTF, POU2F1, SERINC1, KIF3B, TRIP12, RLIM, GEMIN5, BRD3, FN1, ITGAV, QSOX2, DICER1, LAMC1, SERTAD2, RMND5A, PNPLA2, PPP1R15A, CORO1C, TRIM11, BCAT1, CCT2, CERS6, NBR1, TMEM181, FGL1, PPTC7, OGDH, RBM17, AXIN2, RPS6KA3, LPGAT1, NSUN2, PDLIM5, HNRNPA2B1, PSME4, PIEZO1, GFPT1, SMG7, SLC35A2, PHAX, DHX16, CRLS1, TJP2, HNRNPA3, KPNA1, TFRC, TNFAIP3, PEG3, HAPSTR1, WRNIP1, GRB2, THUMPD1, EWSR1, GTF2E2, SYNCRIP, MAP4K4, HK2, NADK2, RRN3, WWTR1, SEMA3B

Column: KRNB_A_2483484_SM7080.xlsx-Sfb_up_ctr_down-Metabolism_of_RNA_R-HSA-8953854; KRNB_A_2483484_SM7080.xlsx-Sfb_up_ctr_not_up-Metabolism_of_RNA_R-HSA-8953854
Genes (721): RPS20, PSMB10, PES1, PRPF40A, LUC7L3, SAP18, SLIRP, RPL30, SF3B5, DIS3, RPP21, RPS4Y2, EIF4A3, RPS21, GSPT1, DDX52, TSR3, U2AF1, DDX47, RIOK1, SEC13, RPL4, FBL, SRSF7, SRSF9, RPL34, SMG8, LSM7, GTF2H2, PSMB7, PSMA7, BOP1, BCAS2, TRMT10C, DNAJC8, HNRNPA2B1, DCP2, CWF19L2, PAPOLA, EMG1, PLRG1, ELAC2, NUP54, ERI1, CPSF1, LSM3, SLU7, RNGTT, POLR2G, PRPF3, ALYREF, MPHOSPH6, DCP1A, SF3B3, METTL14, CWC15, EDC3, PSMB6, HNRNPD, RPL7A, MPHOSPH10, AAAS, HNRNPF, PSMD10, RPL13, TSEN54, RPSA, NUCLEOLIN, FAM50A, NUP98, SRRM2, PAN2, THUMPD1, PSMA6, PPIL3, SNUPN, RPS29, PSME4, ADAT2, GRSF1, NUP37, DHX16, GTF2H5, POLR2K, TRMT61A, PSMB5, TSLIG2, NUP155, NOP2, CSTF1, URM1, KHSRP, RPL10A, PPP2R1A, NUP50, NAT10, RPL41, YJU2, DHX35, SMG7, RRP36, PAIP1, SMN2, SF3B6, RPL26L1, PPIE, METTL1, PABPN1, CPSF2, FASTKD2, TRIT1, RPS26, WTAP, XRN2, CSNK1E, PNPT1, GPKOW, SNRPN, WDR70, TRMT44, FCF1, POM121C, SF3A2, TRMT9B, CCDC12, TRMT13, RNPS1, RRP9, CNOT2, YBX1, PSMD13, PSMF1, RPL37A, CCNH, XRN1, PRP4K, SF3A1, APOBEC3B, SYF2, RPS18, CDKAL1, RPS5, PPP2R2A, DHX37, RPL14, PRPF31, DDX49, MAPK11, U2AF2, EDC4, PCBP2, GEMIN8, RBMX2, RNPC3, PSMC5, PPP1R8, PSMD2, SMG9, RPS13, SNRNP27, SRSF8, CTU2, CSTF3, DDX1, PATL1, SET, HNRNPC, SENP3, YWHAB, PSMC3, RPL27, UPF3A, TRMT10A, SNRPC, TSR1, RPL18, RNMT, WDR46, TXNL4A, NUP153, PDCD7, CACTIN, RPS27, UPF3B, NOL11, PELP1, AQR, NUP214, SRRM1, PSMA4, RPS9, REXO2, PSMB9, CSNK1D, MTO1, RPL15, SMN1, EXOSC5, C1D, PRPF18, EXOSC8, METTL3, CHTOP, LRPPRC, NOP14, ALKBH8, GNL3, PSMD14, RPL22L1, QTRT1, DCPS, RRP1, NSUN2, NUP43, HTATSF1, POLR2D, DHX9, ADAR, PUF60, CPSF4, THOC1, RPS10, PSME3, ERCC2, SF3B2, HNRNPU, FIP1L1, IGF2BP3, THOC3, FTSJ3, EBNA1BP2, PSMB8, PNO1, SUGP1, PSMD9, CWC22, PPIL2, LTV1, PSMC4, PCBP1, NOC4L, WDR4, MTREX, U2SURP, RAE1, SNRNP70, CCAR1, RPP30, EXOSC4, NKAP, SMG6, MRM3, PRKCD, LENG1, NOL9, DIMT1, SKIC8, BUD23, SRSF1, NUP88, UTP15, PRORP, CDK7, RBMX, PRCC, ZFP36L1, PHF5A, PPIH, RPS27L, THOC5, LSM1, U2AF1L4, RPL22, SRSF10, UTP14C, RPS2, SRSF12, LCMT2, POP5, NXT1, GSPT2, THADA, PSME2, PHAX, RPS15A, WDR36, CLP1, HSD17B10, TSLIG1, POLR2I, RPL13A, SNRPF, EIF4A2, SNRPA1, APOBEC1, SNIP1, TFIP11, ADAT1, DDX6, TYW3, CPSF6, RPS24, GTF2H3, SKIC2, DDX5, PSMC2, RBM8A, EXOSC6, PUS7, LAS1L, ISG20L2, HSPB1, DCP1B, DDX42, RPL12, MTERF4, PPIL1, PSMD1, SNRPB2, SRSF6, SNRNP35, NSRP1, PSMA2, UTP11, LUZP4, RBM7, SRSF3, UTP18, RPS4Y1, NXF2B, SNRNP40, RPS11, ZC3H11A, QTRT2, UBA52, RPL10L, NUP58, TSEN34, HNRNPM, TGS1, PABPC1, PSMA1, RIOK2, LSM8, DHX38, CPSF3, EIF4G1, CTNNBL1, EXOSC1, HNRNPH2, FASTK, SMNDC1, ADARB1, RPS4X, GEMIN7, AKT1, RPLP2, CNOT7, RPL17, FTSJ1, MRM2, RPL10, TFB1M, TP53RK, PSMB1, UTP14A, RPL11, NUP205, NSUN6, NCBP2, ZMAT5, RPP14, PRPF8, PPIL4, RPL35A, SRRT, TRMT11, NUP62, EXOSC10, SNRPA, CSTF2T, PSMD12, POLR2J, LAGE3, CWC25, RPL3, PSMD11, GTPBP3, SNU13, CNOT8, NOP56, CNOT4, PCF11, SF3B4, SNRNP48, UTP3, NXF1, GEMIN2, NOL6, RPL5, DUS2, RBM28, DDX41, UBC, APOBEC3H, SF3A3, TPR, PSMC1, POP4, PSMD4, SARNP, CHERP, POLR2C, CRNKL1, DDX20, TYW1, CNOT6, LSM6, ELAVL1, APOBEC3C, RPLP1, PUS3, OSGEP, WDR77, PRPF19, NUP85, SNRPD1, RPP40, WDR33, CTU1, SNRPD2, GTF2H4, POLR2F, CNOT3, NOP58, THOC2, FASTKD4, PRMT5, SNW1, PRKCA, RANBP2, DDX23, SRSF2, RNF113A, NUP93, RPP25, ZMAT2, BUD31, WDR18, HSPA1A, EIF4A1, DHX8, EPRS1, WBP11, PNN, RPL31, DHX15, RPP38, PRPF6, THOC7, BUD13, SEM1, PSMA8, RPL36AL, RTRAF, RPL9, GTF2F2, FAU, SNRNP200, SART1, PTBP1, DCAF13, CWC27, TRA2B, XAB2, TPRKB, UTP25, RPL36, SNRPB, LSM10, NCBP1, SNRPG, NOP10, TBL3, RPS8, RPL6, PSMB11, CNOT11, UTP6, POP1, CPSF7, RBM22, THG1L, RPS3, IK, PSMD5, RPS7, PSMB4, PPIG, RPS15, IMP3, MAGOH, PSMD8, ISY1, ZRSR2, HNRNPL, RPL8, MRM1, POLDIP3, RPL36A, FYTTD1, CSTF2, TSEN2, NIP7, RRP7A, USP39, MAPKAPK2, HNRNPH1, DDX46, NHP2, SMU1, APOBEC4, RPS17, RPL3L, SRSF4, RBM17, TRMT61B, PSMD6, SRSF5, PSMB3, RIOK3, SMG1, IGF2BP1, NUP35, HNRNPA1, RPS14, WDR75, CLNS1A, PSMA3, RTCB, CNOT6L, EXOSC3, WDR3, LSM4, MAPK14, HSPA8, RPL7, WBP4, RPS19, APOBEC3A, PNRC2, PDCD11, SKIC3, TUT7, PWP2, PSMC6, NXF2, RPL28, RPS6, PSMB2, PRPF38A, LSM11, GCFC2, EXOSC7, ZCRB1, NOB1, STEEP1, RPS12, DDX39B, PQBP1, NUP107, RPL19, TCERG1, POM121, RCL1, GEMIN4, BMS1, SEH1L, POLR2A, PRKRIP1, FUS, RPL26, RBM10, FAM32A, RPL27A, CDC5L, RPL24, ZFP36, ZNF830, CNOT9, TEX10, NOL12, POLR2L, THOC6, POLR2H, GLE1, SNRPE, PPWD1, TRMT6, RPL18A, RPL39, EXOSC2, SF1, UTP20, TYW2, SYMPK, XPO1, WDR43, GTF2F1, LSM5, UBB, HNRNPK, NUDT21, GEMIN5, POP7, PPP2CA, RPL23, TRNT1, SUPV3L1, TNPO1, RBM39, SF3B1, EIF4E, TSLIG3B, PSMA5, ADAT3, A1CF, CNOT10, TRMU, ZNF473, SNRPD3, GTF2H1, RPL38, RPS25, ACIN1, PRPF4, RPL23A, NUP160, UPF1, RPS23, NDC1, RPL21, DDX39A, IMP4, POLR2B, DKC1, GPATCH1, SLBP, RAN, TYW5, C9orf78, DDX21, RPL32, RPL39L, TRMT1, RPS3A, TSEN15, MNAT1, NT5C3B, PUS1, RPS28, RPS16, TRDMT1, KRR1, TUT4, NUP42, UBL5, HEATR1, XPOT, HNRNPR, TRMT5, RPL35, EFTUD2, RPS27A, HNRNPA3, RPLP0, ANP32A, BYSL, TRMT112, CDC40, GEMIN6, PARN, UPF2, NUP133, SDE2, YWHAZ, SMG5, APOBEC2, FASTKD5, CNOT1, HBS1L, RPL37, RBM5, ETF1, PSMD7, SNRNP25, UTP4, NUP210, WDR12, LSM2, SRSF11, PAN3, EIF4B, RBM42, CNOT12, GAR1, POLR2E, IGF2BP2, NSUN4, ERCC3, MAGOHB, PSMD3, EXOSC9, NUP188, MFAP1, RBM25, PSME1, RPL29, SUPT5H, TNFSF13, CASC3

Column: KRNB_A_2483484_SM7080.xlsx-Sfb_up_ctr_down-Processing_of_Capped_Intron-Containing_Pre-mRNA_R-HSA-72203; KRNB_A_2483484_SM7080.xlsx-Sfb_up_ctr_not_up-Processing_of_Capped_Intron-Containing_Pre-mRNA_R-HSA-72203
Genes (283): ISY1, GTF2F1, SF3A2, TXNL4A, RBM10, SRSF9, PAPOLA, EFTUD2, RBM39, NXT1, UBL5, THOC5, SF3B1, SDE2, NUP42, CSTF2, CSTF3, FUS, DNAJC8, SYMPK, NUP98, PCF11, DDX46, SF3B5, RBM5, U2AF1L4, POLR2E, TRA2B, CDC40, DDX42, PHF5A, HNRNPH1, SRSF10, ZC3H11A, NCBP2, PTBP1, CWC22, CRNKL1, PRKRIP1, GPATCH1, CPSF3, HNRNPL, SRSF8, SNRPG, POLR2A, THOC2, NCBP1, MAGOHB, BUD31, DHX15, ALYREF, LSM7, SRRT, HTATSF1, LSM3, PPIL3, CWC25, CPSF4, PRPF31, SNRPC, NUP88, GPKOW, MFAP1, FYTTD1, PPIL4, ZRSR2, SMNDC1, RNF113A, WBP11, POM121C, SNRPB, DDX5, RBMX, HNRNPF, RBM22, CCAR1, SF3A3, PPIL2, POM121, AAAS, MTREX, NUP85, POLR2D, DHX8, SF3B2, SRSF12, ZCRB1, CTNNBL1, SNRPE, BUD13, IK, HNRNPA1, POLR2K, CWC15, NUP153, METTL3, DHX38, NUP210, PPWD1, SNRNP48, THOC6, CPSF7, PDCD7, SNW1, NUP93, NKAP, SRRM2, SRSF4, NUDT21, NUP62, U2AF1, NUP37, DDX23, PCBP1, NUP54, SF3B6, PRPF38A, NUP188, METTL14, POLR2I, MAGOH, SRSF5, PQBP1, SRRM1, SF3B3, POLR2G, NUP160, SNRNP70, SNRNP40, PRPF8, NUP133, SNU13, LSM8, POLR2H, RNPC3, NUP43, HNRNPA3, ACIN1, SARNP, ZNF830, NXF2, RBM42, U2AF2, HNRNPK, PLRG1, RBM17, ZMAT2, CCDC12, SF3A1, SNRPB2, PABPN1, PPIL1, SNRNP25, RANBP2, CASC3, WDR33, SNRPD2, SRSF2, SNRNP35, THOC3, POLDIP3, PPIH, NUP107, PCBP2, SAP18, SLBP, LSM5, SRSF11, C9orf78, HNRNPU, POLR2L, SNRPA1, FAM50A, DDX39A, USP39, CDC5L, CSTF2T, SRSF1, CSTF1, RNPS1, PPP1R8, NUP214, RBM7, SF1, HNRNPR, POLR2B, CWF19L2, TCERG1, ZMAT5, RBM8A, NXF2B, YJU2, SNIP1, SRSF6, RBM25, SNRPA, CLP1, STEEP1, NUP35, YBX1, SF3B4, SUGP1, BCAS2, HNRNPC, EIF4A3, FIP1L1, DHX16, GTF2F2, NUP155, CACTIN, SRSF3, SNRPD3, SNRNP27, AQR, SNRPF, HNRNPM, LUC7L3, SMU1, DHX35, RAE1, PRPF18, PRCC, POLR2F, SNRNP200, DDX41, HNRNPD, THOC7, DHX9, CPSF2, NXF1, THOC1, NUP50, PRPF4, SRSF7, SNRPN, LSM4, CPSF1, LSM6, CHTOP, PRPF40A, SLU7, SNRPD1, TPR, HSPA8, SEH1L, EIF4E, PRPF6, PPIG, PNN, PRPF3, LENG1, CPSF6, PRPF19, XAB2, TFIP11, NUP58, LUZP4, LSM2, POLR2C, U2SURP, PUF60, SYF2, RBMX2, PRP4K, HNRNPA2B1, NDC1, WTAP, PPIE, HNRNPH2, SART1, GCFC2, WDR70, DDX39B, POLR2J, SEC13, WBP4, GLE1, NSRP1, CWC27, FAM32A, NUP205, UPF3B, CHERP

Column: KRNB_A_2483484_SM7080.xlsx-Sfb_up_ctr_down-tRNA_processing_in_the_nucleus_R-HSA-6784531
Genes (58): NUP88, TSLIG3B, POP7, TSEN34, RTCB, TPR, TSLIG2, NUP107, SEH1L, CPSF1, NUP155, TRNT1, NUP37, AAAS, POM121C, NUP210, POM121, RAN, NUP188, TSLIG1, NUP160, ELAC2, RANBP2, NUP85, RAE1, NUP35, SEC13, XPOT, NUP42, RPP40, TSEN54, RTRAF, NUP93, NUP50, TSEN15, POP5, NUP214, POP1, RPP38, POP4, NUP205, NUP98, NDC1, NUP58, RPP25, NUP43, NUP133, CPSF4, RPP30, RPP14, RPP21, NUP153, DDX1, CSTF2, NUP54, CLP1, TSEN2, NUP62

Column: KRNB_A_2483484_SM7080.xlsx-Sfb_up_ctr_down-mRNA_Splicing_R-HSA-72172
Genes (212): HNRNPA2B1, POLR2L, PPIE, UBL5, DNAJC8, CWC25, CDC5L, PRCC, SRSF2, EIF4A3, PHF5A, IK, HNRNPU, DDX39B, EFTUD2, PRP4K, FAM50A, SRSF9, PRPF4, SNRNP200, LSM6, HNRNPM, LUC7L3, RBMX, SF3B6, SNU13, SNIP1, RNPC3, MFAP1, NSRP1, SNRPD3, LSM4, RNF113A, CCDC12, FUS, SRSF12, POLR2J, SAP18, PLRG1, NCBP2, POLR2F, ACIN1, CDC40, SNRNP48, SNW1, SNRPB2, SNRPN, CRNKL1, SRRM2, PRPF6, STEEP1, PRPF31, SNRPC, DHX35, POLR2D, RBM7, ZMAT5, SF3A3, ZNF830, PRPF40A, PCBP1, SF3B5, SRSF11, XAB2, YBX1, PRPF3, SF3B2, HNRNPF, SRSF10, SNRNP35, GCFC2, YJU2, SART1, SNRPA, ZMAT2, PPIG, LENG1, LSM3, WDR70, U2SURP, RBM39, PDCD7, FAM32A, PCBP2, BUD13, HNRNPC, DHX15, RBM5, RBM17, HNRNPA1, WBP11, MAGOHB, RBM22, HNRNPK, DHX9, POLR2K, RBM42, HNRNPA3, PQBP1, CASC3, SRSF5, DDX5, SDE2, SRSF8, RBM10, PTBP1, RBMX2, PPIL1, NKAP, SLU7, PPIH, HNRNPD, SF1, TRA2B, HNRNPH2, PRKRIP1, PRPF8, SNRNP25, SMNDC1, DDX46, ISY1, SNRPG, GTF2F2, SNRPB, POLR2G, PPIL4, PPIL3, SRSF4, SNRPF, LSM7, HNRNPR, PPP1R8, CCAR1, POLR2A, MTREX, SF3B4, LSM2, UPF3B, HTATSF1, DDX41, SNRPD1, DDX42, CWC15, SYF2, TXNL4A, C9orf78, POLR2E, SNRNP40, CHERP, RBM8A, SRSF3, SNRPE, TCERG1, POLR2I, DHX8, PPIL2, SRSF1, PNN, LSM5, GPKOW, ZCRB1, GPATCH1, PRPF19, ALYREF, SNRNP27, POLR2H, DDX23, GTF2F1, MAGOH, WBP4, CACTIN, SNRPA1, AQR, SF3A2, PRPF38A, HSPA8, ZRSR2, CWC22, SRRT, RNPS1, PRPF18, PUF60, SRSF6, DHX16, NCBP1, PPWD1, SNRNP70, BUD31, U2AF2, SF3B3, SNRPD2, CWC27, SUGP1, U2AF1L4, SF3A1, CWF19L2, LSM8, SMU1, HNRNPH1, USP39, POLR2C, BCAS2, HNRNPL, TFIP11, SF3B1, CTNNBL1, DHX38, SRSF7, U2AF1, RBM25, SRRM1, POLR2B

Column: KRNB_A_2483484_SM7080.xlsx-Sfb_up_ctr_down-mRNA_Splicing_-_Major_Pathway_R-HSA-72163
Genes (204): SUGP1, ZNF830, SF3A2, WBP4, PPP1R8, DDX5, SDE2, BCAS2, POLR2C, SART1, SNU13, SNIP1, SNRNP70, SAP18, ISY1, MTREX, TFIP11, SRSF4, HNRNPK, SF3B5, PPIH, HSPA8, SF3A3, DDX42, SRRM2, LSM8, U2SURP, RBM22, SMNDC1, DHX8, PRPF8, POLR2K, GTF2F2, PPIL3, NCBP2, U2AF2, SNRPN, TXNL4A, SF3B4, SRRT, DDX46, SRSF1, CWC27, LSM2, POLR2H, SF3A1, POLR2E, SYF2, NCBP1, POLR2L, CDC5L, PRP4K, SF3B6, POLR2I, PLRG1, RBM10, RBMX, SRSF6, POLR2G, PCBP1, PRPF18, PCBP2, RBM39, DHX35, STEEP1, CDC40, PPIG, SNRNP40, PUF60, HNRNPA3, DDX41, FUS, SF1, SRSF5, SF3B2, SNRPG, LENG1, SF3B3, BUD13, HNRNPL, HNRNPA2B1, DDX23, PRPF19, YJU2, CACTIN, PHF5A, SNRPF, ACIN1, IK, SRRM1, GPATCH1, RNF113A, GTF2F1, DHX9, SNRPE, PPIL4, WBP11, MAGOHB, CWC15, RBM25, LSM5, SRSF9, SNRPD3, PPWD1, NKAP, CCAR1, DHX15, SNRPB2, RBM7, SNRPA, CTNNBL1, PPIL1, SRSF7, LSM6, U2AF1, RBM42, LUC7L3, WDR70, TCERG1, PQBP1, POLR2D, EIF4A3, EFTUD2, PRPF38A, SNRPA1, SRSF2, LSM4, PRPF3, HNRNPH2, NSRP1, XAB2, CWF19L2, FAM32A, RBM17, ZMAT2, SNRNP200, CCDC12, C9orf78, HNRNPC, SNRPC, TRA2B, POLR2A, HNRNPU, SRSF12, USP39, PTBP1, ALYREF, SF3B1, HNRNPR, SNRPD1, PRPF4, RBMX2, RNPS1, UBL5, RBM5, RBM8A, SNRNP27, DNAJC8, HTATSF1, SNRPD2, SRSF11, DHX38, SRSF8, POLR2B, SMU1, SNW1, SRSF10, FAM50A, UPF3B, YBX1, PPIL2, PRPF31, U2AF1L4, CWC25, SNRPB, HNRNPH1, POLR2F, BUD31, HNRNPF, LSM7, CHERP, LSM3, DDX39B, PNN, CRNKL1, MFAP1, PRCC, POLR2J, PPIE, DHX16, GCFC2, HNRNPD, GPKOW, PRPF6, SRSF3, PRPF40A, CASC3, MAGOH, HNRNPA1, CWC22, PRKRIP1, HNRNPM, SLU7, AQR

Column: KRNB_A_2483484_SM7080.xlsx-Sfb_up_ctr_down-tRNA_processing_R-HSA-72306
Genes (108): TSEN2, NUP205, TP53RK, SEC13, ALKBH8, NUP88, CPSF4, TRMT5, CDKAL1, QTRT1, TRMT11, TSEN15, LCMT2, TRMT9B, TSEN54, TPRKB, NUP54, TRMT61A, PRORP, PUS1, GTPBP3, CLP1, ADAT3, RPP30, POP7, ADAT1, NUP93, NUP35, NUP98, OSGEP, NUP42, NUP37, TRMT6, URM1, NUP188, NSUN6, DUS2, THADA, RPP21, HSD17B10, POP5, THG1L, NUP210, CPSF1, NUP107, NUP153, ELAC2, RTCB, POM121C, LAGE3, TSLIG1, RAE1, RTRAF, FTSJ1, RPP38, NUP214, TRMT10A, MTO1, CTU2, QTRT2, TRNT1, SEH1L, POM121, TRMT61B, TYW3, AAAS, NUP58, DDX1, TSEN34, TYW2, NUP160, EPRS1, TYW1, CSTF2, RAN, WDR4, POP1, NUP43, XPOT, PUS7, ADAT2, RPP25, RPP40, RPP14, TRMT13, TRMT112, TYW5, RANBP2, TRMT44, POP4, METTL1, TRMT10C, NUP50, NUP133, TPR, TRDMT1, TRIT1, NUP62, NUP155, PUS3, TRMT1, TSLIG3B, CTU1, NUP85, TSLIG2, TRMU, NSUN2, NDC1

Column: KRNB_A_2483484_SM7080.xlsx-Sfb_down_ctr_up-Respiratory_electron_transport_ATP_synthesis_by_chemiosmotic_coupling_and_heat_production_by_uncoupling_proteins_R-HSA-163200
Genes (127): ATP5ME, COX7B, SCO1, SDHC, SDHD, ATP5F1D, NDUFA1, ATP5PO, ETFA, CYC1, MT-CO1, NDUFAB1, NDUFB2, ATP5F1E, LRPPRC, NDUFV3, COX7C, NDUFS2, NDUFV1, ETFDH, MT-CYB, SDHA, ATP5PB, NDUFAF3, NDUFS3, UQCRQ, MT-ATP6, NDUFA13, DMAC2L, NDUFAF1, NDUFA7, UQCRFS1, COX6A1, UCP1, COX5B, NDUFB4, SCO2, NDUFB1, COX11, COA1, NDUFA2, NDUFS5, MT-ND1, NDUFA8, COXFA4, NDUFV2, UCP2, NDUFB7, COX6B1, COX14, UQCRC2, TRAP1, ATP5F1C, PM20D1, NDUFB8, NDUFS6, UCP3, ATP5F1B, TMEM126B, MT-ND5, NDUFB6, NDUFA6, ATP5PF, SLC25A27, COX18, TACO1, MT-ND2, NDUFB10, NDUFC1, UQCR11, COX4I1, MT-ATP8, NDUFB9, NDUFAF5, NDUFC2, NDUFS8, ECSIT, NDUFA11, NDUFS1, UQCR10, NDUFB3, CYCS, NDUFA3, UQCRB, TIMMDC1, ACAD9, SDHB, ATP5MC3, NDUFB5, NDUFS7, NDUFS4, COX19, UQCRH, ETFB, NUBPL, ATP5MC1, ATP5F1A, MT-ND3, NDUFAF4, UQCRC1, COX16, COX6C, NDUFAF6, COQ10B, MT-ND6, COX8A, NDUFA10, COX7A2L, NDUFA9, ATP5MF, ATP5MG, ATP5MC2, NDUFA5, COQ10A, NDUFB11, NDUFAF2, SLC25A14, MT-CO2, NDUFAF7, COX5A, MT-CO3, NDUFA12, ATP5PD, COX20, MT-ND4, TMEM186, SURF1

Column: KRNB_A_2483484_SM7080.xlsx-Sfb_down_ctr_up-Respiratory_electron_transport_R-HSA-611105
Genes (103): NDUFS1, COA1, COQ10B, ETFB, COX19, SDHD, UQCRC2, MT-CO3, UQCRC1, NDUFS4, NDUFAF3, COX7B, NDUFAF1, COXFA4, NDUFB2, ETFA, TIMMDC1, UQCRFS1, MT-CO2, NDUFA10, NDUFA5, NDUFAF6, COX20, UQCRB, NDUFS8, TRAP1, SDHB, COX7C, COX5A, COX18, COX6C, TMEM186, NDUFAF4, SDHA, NDUFA1, NDUFA11, COQ10A, COX8A, MT-CO1, NDUFA7, MT-ND6, SURF1, NDUFB7, COX7A2L, SDHC, CYC1, NDUFC1, NDUFA2, SCO1, NDUFB9, NDUFB10, NDUFA3, TMEM126B, MT-ND4, NDUFAF2, NDUFA6, NDUFB1, CYCS, NDUFA12, NDUFS7, NDUFS2, NDUFA9, COX16, NUBPL, NDUFA8, LRPPRC, MT-ND2, MT-ND5, NDUFC2, ECSIT, NDUFAF5, UQCRH, TACO1, NDUFV3, NDUFS5, COX6A1, ACAD9, NDUFB4, UQCR11, NDUFB8, UQCRQ, NDUFB11, COX14, COX4I1, MT-ND3, NDUFV2, NDUFA13, NDUFB3, COX5B, MT-ND1, ETFDH, NDUFB5, UQCR10, COX6B1, NDUFB6, NDUFS6, NDUFAB1, NDUFAF7, NDUFV1, MT-CYB, COX11, SCO2, NDUFS3

Column: KRNB_A_2483484_SM7080.xlsx-Sfb_down_ctr_up-The_citric_acid_TCA_cycle_and_respiratory_electron_transport_R-HSA-1428517
Genes (178): MT-ND6, DLST, CYC1, LDHC, MT-ND1, ECSIT, GLO1, LRPPRC, LDHB, HAGH, MT-ATP6, NDUFA8, NDUFAF4, UCP1, ME1, SDHA, UQCRQ, ATP5MF, OGDH, NDUFAF1, NDUFB9, SURF1, ATP5ME, SUCLA2, NDUFB2, MDH2, PDHA1, NDUFV1, TACO1, IDH3A, PDP1, SCO2, UQCRC2, UQCRB, UQCR11, TIMMDC1, MT-CYB, D2HGDH, NDUFA2, SUCLG1, ETFB, LDHAL6B, NDUFAF6, COX6B1, NDUFB5, PM20D1, NDUFA9, COX6C, NDUFB4, CYCS, UQCR10, COA1, NDUFA7, COQ10B, NDUFB8, UCP3, ATP5MG, NDUFA11, ATP5PD, MT-ND5, COX7A2L, RXRA, SLC16A1, ATP5PB, ACAD9, NDUFA13, MT-CO2, MT-ND3, UCP2, DLD, PDHB, ATP5F1E, CS, PDK2, PDP2, ATP5F1A, NDUFB6, PDHX, ME3, NDUFV2, PDK1, GSTZ1, ACO2, PDK4, COX8A, SLC16A8, NDUFB3, SUCLG2, COQ10A, MT-ATP8, NDUFS4, ATP5MC1, IDH3G, COX5B, NUBPL, SDHD, NDUFB1, MPC1, NDUFS1, ME2, PPARD, ATP5PO, ADHFE1, ATP5F1B, TMEM126B, ETFA, UQCRC1, IDH3B, NDUFC1, NDUFC2, NDUFS2, SLC16A3, UQCRH, NDUFS7, PDPR, NDUFS8, IDH2, ATP5MC2, NDUFA6, NDUFA1, VDAC1, NDUFAF7, COX14, NDUFA5, ATP5MC3, SCO1, DMAC2L, SDHB, SDHC, COX20, NDUFAF2, COX18, NDUFAF5, NDUFB7, MT-ND4, NDUFA12, NDUFS5, COX4I1, SLC25A27, NDUFB10, MT-ND2, SLC25A14, NDUFV3, L2HGDH, COX11, DLAT, NDUFAB1, FH, BSG, NDUFA10, ATP5F1D, NDUFS3, COX7B, COXFA4, NDUFAF3, NNT, LDHA, MT-CO3, ETFDH, NDUFS6, PDHA2, MT-CO1, COX19, UQCRFS1, COX6A1, ATP5PF, TRAP1, ATP5F1C, COX7C, TMEM186, COX5A, FAHD1, COX16, MPC2, NDUFA3, LDHAL6A, NDUFB11, PDK3

Column: KRNB_A_2483484_SM7080.xlsx-Sfb_down_ctr_up-Mitochondrial_translation_termination_R-HSA-5419276
Genes (88): CHCHD1, MRPL41, MTRF1L, MRPS22, MRPL32, MRPL38, MRPL28, MRPS16, MRPL3, MRPL2, MRPS28, MRPS25, MRPL13, MRPL51, MRPS5, GFM2, MRPS21, MRPL20, MRPS18A, MRPL24, MRPL37, MRPL21, MRPL53, MRPS6, MRPL15, MRPS7, GADD45GIP1, MRPS17, MRPS27, MRPL45, MRPS18C, OXA1L, MRPS26, MRPL11, MRPL58, MRPL47, MRPS30, MRPL16, MRPL27, ERAL1, MRPL48, MRPS31, MRPL17, MRPS34, MRPS18B, MRPS14, PTCD3, MRPL54, MRRF, MRPS11, MRPL23, MRPL36, MRPS9, MRPL18, MRPS15, AURKAIP1, MRPL34, MRPS33, KGD4, DAP3, MRPS24, MRPL12, MRPL39, MRPL46, MRPL43, MRPL55, MRPL52, MRPL1, MRPL4, MRPL10, MRPS10, MRPL33, RPS12, MRPL30, MRPS23, MRPL44, MRPL40, MRPS35, MRPL14, MRPL49, MRPL19, MRPL22, MRPS2, MRPL50, MRPL57, MRPL42, MRPL35, MRPL9

Column: KRNB_A_2483484_SM7080.xlsx-Sfb_down_ctr_up-Mitochondrial_translation_elongation_R-HSA-5389840
Genes (88): RPS12, MRPL47, DAP3, MRPL46, AURKAIP1, CHCHD1, MRPL48, MRPL52, MRPL22, MRPL41, MRPL28, MRPL16, MRPS23, TSFM, MRPS5, PTCD3, MRPL43, MRPL1, MRPS14, MRPL53, MRPL9, MRPS28, MRPL45, MRPL13, MRPL54, MRPL57, MRPL24, MRPS34, MRPL4, MRPS25, MRPS18B, MRPL15, MRPS35, TUFM, MRPL11, MRPL40, MRPS16, MRPL49, MRPS31, MRPS17, MRPL23, MRPL3, MRPL17, MRPL36, MRPL30, MRPL19, MRPS26, MRPL38, ERAL1, MRPL51, MRPL37, MRPL21, MRPS9, MRPS15, MRPL20, GFM1, MRPL33, MRPS18A, MRPS11, MRPL55, MRPS6, MRPS2, MRPL12, MRPS30, OXA1L, MRPL35, KGD4, MRPL10, MRPS33, MRPL58, MRPL44, MRPL32, MRPL39, MRPL14, GADD45GIP1, MRPS10, MRPS24, MRPL2, MRPL34, MRPS7, MRPS22, MRPS21, MRPL18, MRPS27, MRPL27, MRPL42, MRPS18C, MRPL50
